Paper: PMC4384638
Gene lists read by software from the paper's tables and supplementary files (Rummagene). Names were converted to human gene symbols, whatever the organism studied; row order is not kept.

Column: elife06184s001.docx-0-Genes_in_dataset
Caption: granulocyte movement, as well as an increase in ROS metabolism in the Siglec-E−/− mice (**Supplementary file 1**)  Pathway analysis, calculated with Ingenuity Pathway Analysis software. The p-value is a measure of the likelihood genes in the process appear by chance and it was calculated by right-tailed fisher exact test. The z-score is calculated by IPA software algorithm, and predicts the change in the biological function direction. A z-score ≥ 2 or ≤ −2 is considered significant.DOI: http://dx.doi.org/10.7554/eLife.06184.024
Genes (28): DHCR24, ITIH4, S100A8, LGALS3, SOCS3, MAPK14, SPP1, COL18A1, HSP90AB1, F2R, TXNIP, IDH1, SERPINF1, PRDX5, ICAM1, MSRB2, ACTB, HSPA9, C3, AGT, GSTP1, AIFM1, VCAM1, TGM2, DUSP1, SNCA, C5, CYGB

Column: elife06184s001.docx-1-Genes_in_dataset
Genes (44): SIRPA, LCN2, PLG, CTSS, DPP4, PROS1, SERPINF1, ADAM9, SNCA, AHNAK, TGM2, AXL, LGALS3, AGT, VAMP8, MAPK14, CHUK, SERPINF2, NOTCH1, DUSP1, S100A9, CISH, VCAM1, VTN, ICAM1, PARP1, S100A8, CD81, SPP1, PPP3CB, PTPN11, CD59, C3, HSP90B1, C5, LBP, HSPD1, HSPH1, TXNIP, BHLHE40, HLA-DQB1, VEGFA, SERPING1, LAPTM5
